Gene lists read by software from the paper's tables and supplementary files (Rummagene). Names were converted to human gene symbols, whatever the organism studied; row order is not kept.

Genes (336): SLC23A2, ATF2, ANXA5, ITM2C, NUMBL, TUBA4A, SRI, RIOX1, ITPR1, HSF2, GRIK4, NOS1, FOXC2, KMT2A, LOXHD1, SRCIN1, COX15, KCNK10, MYO5A, NDRG4, ARPC1A, OR10K2, RAB1A, SLC30A8, PSMD2, NCKIPSD, LGR4, AMER1, CUL7, CLK1, ZP1, ZFYVE16, CBL, MARCKS, PEG3, SULT1A1, STARD13, TXN2, RNF112, G6PD, TUBA3C, RALY, PDGFB, RDX, TUT4, GDPD4, COL17A1, MFAP2, SORCS1, TPPP, GDF11, SH3GLB1, ARHGAP44, PPP1R15B, WNT5A, NR4A2, NDUFB2, CCL15, GTF3C4, EDN1, ABCB9, PNN, FADS1, TRPV2, PROX1, TRPM4, HECTD1, CYP27B1, KCNK9, CA7, ROCK2, CYP26C1, PSEN1, UPF3B, LIMK1, TGFB2, KCNJ14, CITED2, PRKACA, ESR2, EYA1, IFNB1, ITSN1, TSPAN14, SLAMF1, LCN1, FOXO3, LCE1E, BST2, SYNJ2BP, GFER, DBNL, CNTNAP3B, GDPD5, SOCS1, CEP290, TBC1D9, PML, OR6C75, BRCA2, CTNND2, PHB1, APOC3, AQR, NCK2, ANAPC7, MYOM1, PPP1CC, FBXO4, PUS3, OR1I1, SLC6A1, MYC, SLC25A13, CAMK2B, GNB1, FDXACB1, CDC27, SLC1A3, RHOG, PRKACB, P2RX4, PREX1, BCORL1, OR2A4, TOM1L1, SLC26A11, VAPB, JUN, DIO3, MYH10, TFAP2E, EEF1E1, ATP6V0D1, ITGA1, TNKS, DVL3, ITGB1, WNK2, DLK2, CPB2, IP6K2, PTGS2, RAG2, ASAH2, PROS1, ADAM2, SOX9, RASGRP1, SFI1, ZNF444, TDP2, PPARGC1A, PPP1R12A, ARPC2, FLT1, GJA1, VIM, SEZ6, NFE2L2, SOCS3, LAX1, TNFSF13, MORC2, CTSF, NPHP3, HIPK2, HACD3, IRS1, AKAP7, SPDYE4, ADA, USP38, NOTCH1, SEL1L, RBCK1, OR5AP2, ACAA1, APOC1, HIF1A, SYNJ1, RTF1, TNFRSF11A, CD93, TIPE2, SIAH1, FABP3, HFE, MYCN, TKFC, FEM1B, AXL, PSRC1, ASPM, TMEM9, HAUS5, IRS2, WNT3A, PAX6, DCN, PPP1R16B, HILPDA, GPER1, KIF24, GHRL, UQCC3, AGO1, CRYGB, EXOC3L4, TRMT10C, NSDHL, CRHR1, ROR2, PKD2, NUP62, FBXO8, ANXA13, IFNAR1, PPP1R13B, PHPT1, KCTD16, COX7A2L, MAP3K1, GIMAP1, TUBB2A, DPP6, GGT1, HOXC10, MAML3, SPTA1, ABCG1, SF3A2, SLC35B2, EIF4E3, OPRK1, MED30, CAST, ATP6V1C2, YWHAZ, JUND, WDR43, SNTA1, CUX2, SLC7A6, SLC6A3, HEY2, BBS9, PRM1, HJV, BBS10, CXCL11, TIMM17B, ACTR1A, SLC4A10, DAB1, SLC10A7, NDUFA13, AARS2, RPL35, SDC2, H4C6, AXIN2, CTNNBIP1, TYRO3, SNCAIP, PFDN6, GSK3B, ABR, COL19A1, MECP2, EXOSC6, VTN, MYOD1, NPTN, CCDC39, CTNNB1, SMARCB1, WDR81, NMUR2, KCNIP3, SPAST, COPZ1, PSMD10, HOXB13, DAGLA, TGFBR1, CCN2, MMP14, STUB1, KCNB2, DDIT3, FLOT1, TIE1, CD40, F8, NES, EIF3B, GFPT2, TSPYL1, LAMA5, CXADR, MRPS17, UNC13B, BCL3, PHF20, NRXN1, NFKB1, WHAMM, SLBP, VSIG4, ZNF718, OR5T3, RBM4, MICB, IKZF5, NR0B1, MARK4, CCNL2, DYNC1I1, MAP3K11, NFATC4, IL18RAP, NOD2, DPP4, CAV3, MNT, DEFA3, SLC38A1, KIFC1, VDR, CARD11, ASCC1, NCKAP5L, RPL10A, CCT5, PARD3
Column: pone.0200003.s006.txt--Unnamed_472

Genes (331): PALM3, H1-1, NRP1, RORA, RPL8, TPD52, SPATA6, FMN1, VTN, EED, UNG, MMP9, FBXW11, GRB10, MX1, GABBR2, MID1, ULBP2, CCT2, RPS12, MYF5, HRG, VDAC1, CMA1, TIMM9, GCLC, OR4D6, FLOT1, CACNG4, ACE2, DCTN2, LPIN2, NFKBID, UBE2N, TRIM15, NOCT, CX3CL1, SLC6A5, UGCG, RICTOR, DPYSL3, AIFM3, IFT140, CDC20B, IL10, UBA1, TGFBR2, TBXT, WNT5A, POLR2G, SERPINA1, LDHB, AP3B1, VPS4B, VRK2, DDAH2, RDH14, TULP1, SDHAF3, HFE, RASA3, SLC1A6, SHARPIN, MMD2, ADCY3, ATP6V0A4, FLRT2, EIF3C, CFAP54, PSMB8, PGC, BICD1, VRK3, NFE2, OR5T1, TUBGCP4, SLC25A21, STAT5B, AKAP13, SLC2A1, CNST, CDK13, ZNF567, GRM7, UBA3, TMEM79, POU3F3, MSX1, BSPRY, RPL13A, KLF4, EARS2, PIK3C3, GSN, SLC7A10, SOX4, GLRA2, HES1, CITED2, CCT7, CPT2, MDFI, HCFC1, PSMC3, SRPRA, CACNA2D3, PARP10, PEAK1, RAB11A, TET2, CDK5R1, HLA-DRB4, RGL1, PRKAR1A, ASNSD1, HAUS4, CREB1, SERPINI2, CLTA, RHOH, SESN2, TAL1, ATP5IF1, ADIPOQ, PDGFA, ACVR1C, ACKR3, SHANK3, SRY, CACNA1C, CD163L1, AKT2, ACADS, RPTOR, GSDMA, DRD1, ATP6V1E2, H3-3A, ANAPC15, STUB1, AAK1, SALL4, ITGA1, PSME2, OR7G2, PLEKHA1, PSMC2, POLR2K, STX8, TPGS1, APOC3, SCN4B, LST1, PIGK, PLP1, BBS9, PRKAG2, PSRC1, SRC, S1PR4, DOK2, BMP6, DNAH5, SMAD1, CCT4, HTR3C, PROS1, RUNX1, EFNA1, OR4F6, PSME3, DICER1, HRAS, TLR4, MICA, WFDC13, ITGB3BP, GDA, KLHL21, ALDOB, BRIX1, CHST3, HEY2, TFAP2A, CFL1, RAD51, EDNRB, PDCL, RPS17, SSTR3, ALDOC, FAM20A, HOXA1, EPAS1, UPF1, C5AR1, CFAP410, PON3, SFMBT1, MTHFD1L, MPV17L2, OR5B17, UBE2J1, CHORDC1, PHLDB2, ST6GALNAC2, DAPK1, SAMD4A, UBASH3B, AXIN2, KDM5B, PTPRC, WT1, SDS, ENO2, LRRK2, PPP3R1, BMP5, APP, NRARP, FFAR1, SMARCD2, LIF, BCL2L1, HMGA1, NMUR1, LCK, OS9, BAX, PLCE1, SKP1, KLF13, CACNA1H, AKAP6, P2RY11, DLG4, STRN, PTK2, OR6X1, STAB1, SLX1A, RAB38, DNAJB11, HNRNPK, PDE1B, CYP11B1, GSTO1, USF1, GALNT3, FOXL1, DAPK3, WDR1, CXCL12, KCNJ9, SNTG1, SET, IDO1, CNTLN, SPINT1, MBD5, SMC1B, SOD1, PAWR, FOXD1, MSH4, OTULIN, SIRT5, CLIP3, CUL7, HIPK2, NIPAL4, IST1, PINK1, CHRNB2, CPLANE2, TARBP2, CAND1, GRIP1, FGR, MATK, OR52B6, TRPM4, EVA1A, CELSR1, PSEN1, SLC4A5, SEC11A, TGS1, MAPK12, TMEM192, DYNLL1, COBL, TRIM67, ATRX, SLC6A16, NDUFS4, OSR1, AURKAIP1, SLC25A53, CYB5R1, KCNH6, TRMT44, MRPL28, MKI67, TBC1D22A, IGFBP3, SCML1, ACER3, CDIPT, ALS2, LGALS9, SLC35B3, DLL4, ATP6V1A, DEFB128, GPR65, MED1, PLEKHF1, HSPG2, TIAM1, MSRB1, ANXA1, ATM, CLCF1, MYH9, CAPN5, NLRP1, RNF19A, SLC30A1, RPS8, MEIS1
Column: pone.0200003.s006.txt--Unnamed_473

Genes (336): SCNN1A, SHPK, KIF25, CSRNP1, VASN, CEP192, ADA, EIF3D, DEFB103B, CDK5R2, PHEX, SSBP3, SLC26A5, F2RL1, MKKS, NME4, SPANXB1, ZCCHC12, MEIS2, BACH2, NTRK1, OR8K1, EOMES, TTC7A, CTNNBL1, ADAMTS13, OR2M4, TNFRSF10B, WNT2B, PCSK1N, LHX4, RPL6, PPP1R15A, CHPF, IRAG2, RANBP3, FAF2, SMAD7, CLIC5, SLC6A8, POLR2K, RHBDL1, PLVAP, PIP4K2B, SRPK2, ARID4B, GAPDHS, SLC26A3, PEAK3, UBE2G2, PDXK, CRB3, FOLR1, ZFP42, OR7G3, GDNF, DRAM2, C7, EFNB3, BCL2L12, PRKDC, DSG2, TESPA1, PINK1, NUDT15, DNAAF2, EMX2, GRIN2C, ADRB2, CABIN1, DNAH7, LGR4, FRMD7, OLAH, RAB2A, PKP4, ACADSB, PAX5, STOML2, CBL, NKX2-6, FGFR4, FAT2, NCAN, CYSLTR1, TUBB3, JUP, SYT2, NSMCE3, NRG1, D2HGDH, HLA-DRA, EVI5, ECHS1, TGS1, OMD, NRXN3, CDK5RAP2, CPEB2, TRIM68, C6orf15, KCNMA1, RAPGEF3, APP, SUFU, DLL1, MAP9, SLC9A7, PLEC, ASH2L, MED24, MKI67, SHMT2, PPP6C, TTC17, MBD1, IFNA21, RBPJ, BMP2, GMFB, GABBR1, HDGF, CDSN, BCL2, KCNJ3, IPO13, CREBBP, BTRC, CTNNB1, NUCLEOLIN, ONECUT2, PCDH7, PSMD8, BBS2, IL6R, UBE2S, CD81, ANAPC2, PDC, SLC29A2, DYNC1H1, GNB5, ARHGAP5, CDX2, MAP3K9, NUP42, GPD1L, EEF2K, SNAI1, NLRX1, LCE3D, ZNF462, SLC2A12, KDM1B, FGF2, FOXC1, IFT57, PLK4, PAK3, UST, TRAF6, CHMP4B, RPL14, HYCC1, S100A1, ACE2, TEK, DMAP1, MRPS17, CDH5, SETMAR, TBXT, CACNA1C, CXCL8, CLN3, SH2D3A, MFN1, EYA1, PRKRIP1, ELFN1, NCALD, P2RY12, CCNK, IL5, MAP2K1, NR2C1, BCAS3, EIF4A2, MORF4L2, SLC22A12, DRD4, RAB14, RBM4, KCNG3, ZFYVE9, DNA2, GRID2IP, MAPK8, EBP, ETV1, SCYL3, TBX21, ATF6, STK4, TNFRSF1A, GDF1, MT3, PSMA1, USP47, GMIP, SKIC3, WAPL, STX1A, H3C1, PTP4A3, MAP2K7, DNAJC24, TRMT61B, NRIP1, EVL, PRKAA1, NOG, ALKBH5, BMP6, NTN1, RTN4R, CASP1, PKD2, MCM3, POU4F3, WWTR1, PPP1R3A, EIF3L, CAMK2B, TGFBR1, DHCR7, SORBS1, PSMC4, CHST13, TRIM32, IL17RC, DNAI1, ALDH7A1, CHEK1, PSAP, SCN8A, RAD9A, TDRD3, EPHB6, PIK3R4, NUTF2, IL15RA, UMODL1, MYH2, MAPK10, CIB2, ZNF277, GPC1, COL1A2, CAMKV, PYCARD, GPRC5B, S100A9, SRSF11, CLCN5, ARHGAP4, SNCA, COL11A2, NPR2, BTN3A3, DAB2IP, LMO2, ZDHHC2, STK26, LRRC4B, PLPP5, ABCA1, GRK3, ATP5PB, TNFRSF11A, NDN, UGT1A3, RPS12, DACT1, RARB, CSNK1D, GSTM3, MGST1, TYRP1, SERPINE2, POU4F1, KCNA5, KCNJ16, PFKFB1, TFAP2B, TMEM214, DDC, SF3A2, CCT8, CRCP, CNOT10, NDEL1, GRM4, TIMM17A, CNTN2, SCUBE1, TENM2, CDK7, CITED1, GPR22, ESX1, ECSCR, GOT2, SLIT2, BCKDHA, PGF, OR2T33, BRSK2, ADCY6, IFT20, CDK17, POP4, GPSM3, RPL37A, KRTAP5-2, FZD1, FBLN1, AGO1, ELMO2, HOGA1, H2AZ1, AKT1, CAMKMT, TXN, LTF, NPHP3
Column: pone.0200003.s006.txt--Unnamed_474

Genes (332): NPC1, ITPKA, PLXND1, FZD4, AP1M1, NPY5R, KANK1, EBF2, ITGB3, KCNB2, GML, BAD, SERPINF1, SMO, FOXA1, CCR8, PRELID2, CLOCK, DTNBP1, WDFY1, RAP2A, CASP8, BPNT2, SLC9A1, MICU2, IFI27, LIG4, NDUFA12, NCOA5, ARL8A, FGD5, PDZK1, OXT, JAK2, LYN, BPI, SQOR, H2AC12, CDK5, CAV1, CREB3L2, RAF1, SOX1, NME1, VCX, PURA, BRF1, MTDH, PRKAA1, TARBP2, WAS, EEF1A2, PIK3CA, CEACAM5, BCAP31, AMHR2, PML, FGFRL1, GATA2, GCC1, POU4F2, USO1, KIT, TARS3, CPA3, OSCP1, SPAG17, SLC39A7, ZIC3, SEMA5B, ANAPC11, AIF1L, ANXA5, WNT2B, SUDS3, MVB12A, SERPINI2, MTHFD2, EIF3F, CLEC4E, RBIS, TRAM2, COX8A, SPTBN4, RPL13A, CHD3, DDX46, ARRB2, ZP3, EPOR, FGFR1, MRPS17, CAMK2B, REV3L, KLHL1, TRAIP, SOCS2, EIF2B3, ALG3, OR7A10, NME5, VLDLR, SNIP1, PAX9, TICAM2, ATP1A1, ATP5PD, PGM3, HLA-DQB1, PRDX5, MRPL54, NR2F6, SNCA, SMARCC1, CD74, SKI, CALM1, FSHB, HERC2, DLG1, APEX1, SPARC, TNFRSF10C, TGFBR1, SHH, CXCL11, ACIN1, SPP1, PNMA1, PSME2, TSHB, ARID4A, CBLB, GPX3, SIX1, SLC38A11, TRPV4, PSMD14, TRPC1, ADCY4, PMPCB, DNMT1, ALDOA, KISS1R, PFKFB4, OR5M9, CDC23, IDH3A, FBXO31, EFTUD2, CTHRC1, PYGB, RIDA, PDE6B, GANAB, NCK1, CD36, CNR1, PPIAL4E, CRISP1, APOA2, MARK2, NR4A1, AVP, CTNNB1, TM7SF2, CX3CR1, ATP6V0A4, DCLRE1A, AMT, KYAT1, SLC31A2, CCL11, GHRL, ADNP, CAST, MTPN, LTBR, CYB5R4, SUPT16H, ACAT1, ABCA5, KRTAP21-1, PRNP, GPM6B, TBX15, GALR2, ENAH, STRADA, ACSL3, DRC9, CCL13, PIK3R1, TNFSF4, PSMB4, CD68, FBXO43, RXRA, ACVR1B, OR7C2, GPR152, USP50, CNOT6, OR56A1, EIF3L, KCTD11, UHRF1, ATF4, HDAC4, SLC5A3, PTGS2, DOK6, ASB9, PSMB10, NUP153, UBE2D3, FOXD4L1, POLR2A, RGS20, RAB11FIP5, IL12B, TRPV2, DLGAP5, HDAC8, FCGR1A, ATP5MF, FZD3, MCRS1, BIK, SSH2, CCL15, DRD2, RHOT2, CDK10, ANAPC1, KRT17, EREG, BRCA2, UBE2E3, STX8, SKP1, SYCE1L, ATP6V1D, FBLN2, KASH5, UPRT, RAD23A, HAND2, USP28, KCNH5, IFNG, CCNB1, ELOB, TNIP2, PHF6, MTCP1, SPDYE1, BMP5, MLH1, NR1H4, STX4, PLA1A, EPHB4, PTDSS1, SEMA7A, HSP90AA1, HMHB1, RAPGEF3, FADS3, KRT76, TLR9, HAVCR2, NEFH, ARID5B, FBXW7, CORO1A, OR3A3, ARIH2, ABCF3, SIRT4, TRIM21, SEC24B, RACGAP1, DSCAM, REEP3, SUPT20H, ATP1B2, MRTFB, TRAP1, GDPD5, CCL19, PLN, PTGER4, CDA, SFN, TECTB, CCR2, OR5H14, MAP9, ATP13A1, VAV2, PKP2, PSMD13, KCNJ10, ZNF830, CNIH3, STOX1, POLR2D, PARK7, RAPGEF1, NPY1R, PRKCZ, TRAPPC3, ABCG5, HNF4A, MED20, VGF, DAB2IP, PRSS50, WHR1, DDX5, MLKL, OR9Q2, ASPM, BICD1, ABCA1, GALNT3, DHX15, FEM1A, IL1B, MYO10, ABCG8
Column: pone.0200003.s006.txt--Unnamed_475

Genes (331): MAPKAPK3, AGR2, RHOG, TRIM71, ESX1, UNC5D, LCP2, LRRK2, OR5B21, HPR, FCER1A, ERCC4, IL18BP, PLA2G4D, RAB17, OR2AG1, SCG2, FCN1, HLA-DMB, GRM4, PRPS1, ZNF580, TRAF4, UBA7, OR2V2, RPS8, PPARGC1A, SEMA4A, TBC1D10C, MICU2, ASIC1, MTOR, FES, COBL, TERF1, SELENOS, UGT1A4, PAXBP1, GBA1, MINDY3, PRDX3, TKFC, AUP1, CDK4, IL17RA, SLC46A1, KPNA2, EIF2B3, PHB1, NR2E1, LMTK3, PICK1, PDE2A, ARPC3, CYP4F2, ITGB4, ASB4, BBS4, PARP16, PSMD2, OR5I1, OR2I1, CLDN3, SDR16C5, PSMB2, FGF3, DCT, LGR4, CDH9, NEUROD2, PAPSS2, HMGB2, HGFAC, RGS2, CXCL9, WDR47, NDUFA9, LMO2, TRAF3IP2, VAPB, LDHA, CFHR5, GABBR1, LDLRAP1, CSNK2B, PPM1F, TBX18, CBX4, GNAT1, MED23, PIGZ, CCNT2, OR9G1, MAP4, CDY2A, IL33, ZNF280A, RUVBL1, APOE, DTNBP1, CCNB1, TBC1D10A, PGF, SLC25A42, ERGIC2, CSNK1E, IGF1R, DHPS, RHOD, RASAL1, RET, BCL2L12, WNT5A, GLG1, TMEM114, EPHB2, PTGR1, EPHA2, IL4, RPS19, R3HDML, FAM20B, PSIP1, DLK1, CCL23, KIR2DL3, ABR, COLEC12, GLUL, BMP5, MRPL16, EIF3G, NOTCH3, OBSCN, SSC5D, GIPR, S1PR2, MRM2, CDK2, ATP6V1G3, TGFB2, MVB12B, RNF121, SOS1, MAP1LC3B, LRP6, SPINK5, HTR2A, POMP, NEIL3, MED24, THNSL2, RDH14, PPARA, TRADD, FGF8, UBE2D4, DZIP1, STMN1, STX1A, SPPL3, BAIAP2L1, SLC44A5, NPPA, PLA2G4A, ACTN2, CYP1B1, FN1, GRB2, UROD, HYAL2, HYDIN, NECTIN2, PITX2, FRMD6, UBE2U, ZNF98, BMPR1A, IGF2, PPP2R2A, FKBP1B, CCL2, NRGN, MMP19, BMPR1B, SKP1, SFRP2, MOB2, FGFR1, ANXA1, UNC119, NOS2, STAP1, MMP3, ITGB3, SLC5A6, HOOK2, TLR7, ZNF518B, GCG, PPP1R1A, CAPZA1, BMAL1, PCM1, ZACN, ZNF451, PPP2R1A, SLC9A1, KCNK4, RAB20, CAD, RTCB, CALM2, PRDM4, XRCC2, FGA, PSPH, SRCIN1, BBOF1, PSMB4, ID1, TAF7L, AP3D1, ERRFI1, SLC6A4, CXCL5, HSPA8, B3GNT5, CTSV, TNFRSF25, IFITM10, SEC16B, LATS1, TTN, NRSN1, DNAAF11, MOCS3, PIGL, ANAPC10, GML, DCDC2, DLX2, SMG6, LCK, DDX1, PDE5A, DIS3L2, TARBP2, NSMF, GLE1, USP3, SIN3A, SLC9A5, GJA1, FOXN1, IFNL1, HSPB1, PBX1, PUM1, TSPY2, PTTG1, MAPK10, TGFB3, CRTAM, CORO1B, FOXG1, AKAP6, DHTKD1, BGLAP, PRKCB, MRPL12, EFNA4, LTBP2, PSMD13, PIH1D1, SERPINB7, CA14, CCKAR, OR56A1, CSK, CDC23, PKM, CDX2, GAB2, THAP7, CPA2, PROS1, SEC24B, CXCR4, POLRMT, PHF5A, GRIA4, FCGR3B, MRE11, GATA6, PAOX, RAB11A, STXBP5, CYP4X1, OAS3, AKR1C4, ZNF264, IMMT, CNTFR, ATP6V1C2, ITPKA, NPC1, ASPN, ERLEC1, FKBP5, SMARCD3, PAX2, TAS2R30, PID1, CHGA, CACNA1D, DPY19L4, UNC13D, SULT1C2, MED12, VCP, KLF6, BNIP3, CDK8, RARA, OR2T4, PRKCA, SEMA5B, TLL2, SNRNP200, LVRN
Column: pone.0200003.s006.txt--Unnamed_476

Genes (337): RORA, IL6ST, WT1, PTMS, CCR2, HNRNPC, LAMA2, TBC1D10B, CDK5, CRTC1, SOCS3, PTK2, DMD, VPS39, IL6, SLC2A14, IFT43, JPH4, KLKB1, PNISR, PTPN11, RRAGA, RPS6KA1, TERF1, GPKOW, EDN1, ARHGAP10, ZGPAT, MTCL1, SLC7A13, KREMEN2, ATP6V1G2, ALDOC, PIK3R2, PCDH18, KRAS, TAS2R46, CSNK1A1, FOXC1, MYO9B, WLS, PIK3R5, TP63, TAC1, RPL35, RAP1A, FEZF1, RBPJ, CDKN2A, SLC25A33, SMURF1, NEDD4, SLC22A11, GCKR, VAX2, ZMYND10, RPS27A, COX7C, FGF20, MTOR, TRIM33, SLC18A1, C9, BMP2, AGBL2, GTPBP8, CAV3, GUCA2A, DNAI2, IRAK4, LYVE1, CASQ1, EPHX1, IFNGR2, BAD, H3C4, ITPK1, PSMB9, HECTD3, HPRT1, SP3, TGFBR1, SLC1A2, TRIM10, PIK3R4, EIF3H, INHBB, SRSF6, ENPEP, ALDH3A2, ICAM4, GHR, OR10K2, TAOK2, LMX1A, PCSK5, SHPRH, OR4X2, ZC3H12A, PAQR9, ADGRL3, POM121, CCNT1, PDGFC, SPTBN4, GFAP, SERPINB3, ABRAXAS2, PELI2, CTLA4, FLNB, SPCS3, ALAD, GPS1, LRRC8D, OR2C3, PEX11B, ZMYM5, FMO1, CTPS1, MACROH2A1, EIF2B1, ITGB2, RSAD2, UBA6, SDHA, COPZ1, MC4R, USP17L1, ANO1, ARAP1, PTPRN, PMPCA, SLC12A4, FASTK, RUNX2, POLR2F, ADD1, BAIAP2L1, FBXO32, PLCG2, SART1, EFNA5, PDCL2, MINK1, IQCB1, HMGA2, EPGN, BMP4, BCL6, CSF2, GSTT1, FEN1, SMAD5, APOA4, CALM3, TTC21B, CDC14B, SAXO6, AHR, PTOV1, BBS7, DNAJC14, CRX, DRD3, DPEP1, RGS2, IDO1, USP51, GTF2F2, RYBP, GRHL1, FGF1, MNT, NIFK, OR4A16, EDF1, CLASP2, GATA4, GTF3C3, E2F4, ADM, ZNF335, CLEC9A, IP6K3, RNF135, SS18, SMARCA4, OR51B4, TFAP2B, BCL2A1, LFNG, LRSAM1, HKDC1, ALOX12B, SACK1H, SYNJ1, NRG1, TBC1D25, CA4, UVRAG, SLC28A2, LRRTM3, RPS6, C4BPB, KDM1A, IMPDH1, ATG9B, RAVER1, DYNC2LI1, SIX5, MAGI2, TXN, NUSAP1, TRIM6, DIRAS1, CYP3A4, GATA5, JAG1, WNT5A, TRIM11, PSENEN, XPA, LPO, PLA2G2D, HADH, PRKCQ, SBNO2, SS18L1, PTGIS, TCF12, CTSF, GTF2F1, CLIC5, TLR8, WFS1, ARTN, GCGR, PRPS1, KCNA3, PGAP6, VAV3, IGLL1, STAT5B, KIF23, OSM, CRYZL1, KIF25, HLA-DQA1, AHI1, SNX1, ATP6V0D2, LCAT, RPS6KB2, PORCN, RUVBL1, ARIH1, CLTC, OR5M1, PIAS3, ADCYAP1, SHANK2, CNIH2, PLCB1, SRF, MSX1, ARL2, AMOT, RACGAP1, ACTN4, KIT, ADRA1A, TGFB1, TMEM100, HYAL2, UHMK1, SORBS3, ING4, ECRG4, ITK, APEX1, CYP4F8, NF1, LAMTOR3, PCDHB11, NPAS2, ANK2, XRCC3, CASP8AP2, ASCL1, MVB12A, TAP2, MLLT11, APOA5, TXLNA, KLF2, RELN, GRB2, FIG4, PROP1, KCNB2, LDLRAP1, CCR3, CCS, MFN2, IL2, GNAI2, VAMP2, KLK6, AMIGO1, JUNB, ACKR1, OR5AK2, RAB5A, TNFAIP3, PLOD3, NLRC5, CXCR2, RPP40, PATL2, ARPC5L, SLC25A42, RFX3, ACVR1, ILK, CHRNA9, SHC2, C1orf210, SLC25A27, ADAMTS1, TMED7, BRSK2, NUP88, HSD17B11, SYT2, PGRMC2, ADRA2B
Column: pone.0200003.s006.txt--Unnamed_477

Genes (337): SSH1, SREBF1, NSRP1, CEP63, CNIH2, TGFB1, OR2G2, PANX3, LRP1, MAP3K1, ASB1, STARD3, OGFOD2, CRPPA, NOTO, RPL6, URAD, RAB11B, LTF, ABCD3, FOXR2, AP3D1, RPS27A, NSG2, ZNF93, RARA, TOP2A, DEFB106A, SMURF1, DYNLT1, CHDH, PF4, MAP4, RAB28, APOD, CBL, TRPC7, SORT1, EHMT1, STARD4, STOX2, EFNA5, EDN1, SMC2, PRKCG, APBB1, CHST3, GRK7, ARHGEF18, S1PR3, NRP1, PC, ACTC1, NPPC, LCP1, EP400, SOX8, NCKIPSD, PLPP3, SLC18A2, CDC27, JAK1, VASP, STX2, ZNF626, ITGB2, LHX5, HYKK, PPP2R3C, KLRF1, CBX4, ADCY2, SMPD2, HEPACAM, POMC, PYCARD, CLEC9A, SPINK1, FERMT3, FZD7, RPA1, RAPGEF6, SLC25A19, METRNL, VLDLR, POU2F2, DISC1, SYT3, AIFM1, NABP1, ACER3, EPM2A, RHOT2, TNFRSF14, PELI1, DLC1, COBL, COL7A1, ATG13, RNF20, SCG5, COL12A1, SLC25A13, CCNB1, HNRNPC, NANOS3, PTGS2, RGS2, PDGFA, DIAPH1, SLC7A5, POSTN, PSMB11, ADAM10, NDUFV3, NUP35, ACTN1, ACVR1B, RBM14, DENND5B, UTS2R, FAU, COCH, PAF1, GABRA5, HTR5A, CALCA, TPM4, NRAS, GATA1, OPN1MW2, THBS1, KCNC1, CXCL16, CENPF, GJA1, AP1S2, EIF2AK3, PPRC1, TPM1, OR1B1, LCK, ADAMTS14, SIX1, HTR3D, GRB14, NEK2, S100A12, RPL37, FMR1, TNKS, DKK1, DNM1L, WNT3, PXYLP1, LIMK1, TPCN1, EGFR, COX4I2, TNFRSF8, HPCA, SLC1A6, DLST, SLC25A12, STAT1, RICTOR, GJB3, BLOC1S1, NR4A3, C2CD4A, GATA6, CEP170, ATP6V0E1, CRYGD, SLC15A1, TOPORS, SUN2, KCNJ10, BIRC7, TMEM150A, RAB21, NDUFAF3, SERPINB3, AMBRA1, EZH2, SPNS1, OVOL1, CXCL9, PRKCA, CTU1, ALDH1L2, TSEN54, MESP1, MACROH2A1, FLT3, DPYD, RYR1, VILL, TERF1, IFNK, PLXNB2, EIF3I, DYNC2LI1, SPP1, NEUROG2, TRAPPC10, PLEKHG7, RAB6A, YBX3, TIMP3, UNC93B1, IRF1, POLD4, RASSF3, TNS1, TNIK, ARHGEF11, SLIT1, LRTM1, LPGAT1, SRL, MYO1A, RNF19A, OR8H3, TWSG1, SHANK1, PON1, PNPLA8, TBK1, OPRM1, PDK2, SLC17A8, DACT3, CXCR4, MAPK1, CYB5R3, OR5B2, AK2, OR10G8, CDH13, GNG12, NEDD4L, TRPM3, TFAP2B, CALM2, PHF14, HOXA1, SUPT20H, TUBA1B, TSC2, ANK2, KIF22, SOX10, MGLL, NCOA5, CPT2, SPINK13, STYK1, INPP5J, CRY2, EXOSC6, CX3CL1, CDC42BPB, CACNA1A, CDKL2, TUBGCP5, FOXO3, TRPM1, RHBDD3, PSMB8, NOTCH2, IFI30, PDE8A, WASF3, TP73, ECT2, MTSS1, ATP4A, PAX5, NTF3, PTPN2, PDCD7, RLBP1, MAU2, HAND1, ACADSB, ITM2B, OLFML2A, SDC3, WASHC2C, RBM28, INHBB, TNFRSF25, OR10K1, CDX2, P2RX6, GSC, IKBKB, NPY1R, ATP13A5, PTPRR, USP44, TRIM29, ATP2A2, AJUBA, PDGFRB, CDC42, BMP10, OR51D1, POFUT3, OR5H1, RPS23, FOXO1, LPAR1, USP9X, IGF1R, GCK, ZNF217, ATP7A, RAPGEF3, IFNA2, SLC39A3, PAQR5, TNFSF9, LAX1, PDE12, UBE2B, ABI1, NEFH, CST3, ARHGAP26, SLC17A3, CDK10, FGF10, PDE1B, GFM2, IMMT
Column: pone.0200003.s006.txt--Unnamed_478

Genes (335): KCNAB2, CLIC5, CEACAM8, NTSR1, CDC42EP1, SYT17, SLC25A44, WNT4, SETX, MCM5, TNNT2, GHRL, SLC25A32, CHRM2, MAPKAPK2, GNL3L, BLTP1, ATP5MC2, PIH1D1, PSMB1, ALDH1A1, GOT1, SLC35A1, DKK1, FEZ1, KLF4, KRT8, TENM2, SLC11A1, EIF3J, MED25, FGF1, ZBTB16, TSPO, UBE2E1, POLR3K, CRHBP, PAPLN, TRAF3, CLIP2, NUDC, HOXB8, HDGF, TXNIP, HSPA5, PPP4R3B, CRLS1, CHERP, NF1, BIRC3, TTLL5, KLK8, TENM1, FOXJ1, CD8B, MGST2, ARPC1B, ERCC2, HOXD10, CEP55, GDA, NRTN, PRKG1, MARK4, GRK5, RRS1, NFRKB, CSF1R, TUBGCP3, TGM2, RIPK2, ITPKA, IFNW1, COPA, KDM1A, ANKZF1, BGN, CYB5A, CUL3, SYBU, ADAM9, SSTR4, CACNA1S, APOE, RAB25, SF3B3, SH3GLB1, FLRT1, BDKRB2, MMP26, INTS7, CNOT1, MRPS31, CDH4, OR52P1, PHF21B, HDAC4, CYP21A2, NLRP3, ADGRA1, NFKB1, PDCD5, S1PR1, H4C1, HP, ENPP7, ITGA3, DRD3, FMN1, SLC22A24, SFMBT1, OR2J1, SYT1, WNT5A, GTF2H3, CTCF, PCDHGA5, KCNMA1, PYDC1, UNC13B, APOOL, HNRNPF, AKAP5, TRIM72, BCL6, CCNH, PKM, PLA2G5, SLC6A4, LIFR, CPAP, ANKRD26, PLD3, IL3, CLNK, KLHL26, RPS3, BMPR1A, SLC2A7, LRRC70, GOT2, F2, LACRT, TCF15, S100A11, OR5B12, MAGOH, GDNF, BAG4, NUCLEOLIN, SUMO1, PMVK, PPP1R3G, BOC, MPC2, MED12, LEP, S100A4, WNT5B, ARHGAP4, CXCL12, AP2B1, SEMA4B, LDLRAD4, VEGFC, OSTN, ELK1, ATP8B4, SSBP3, AURKA, GSK3B, UCHL3, INHBA, CIRBP, PLPP3, CATSPER4, TMEM225, ASB4, APBB1, ZNRF2, PAQR5, CCR3, CARD9, COMMD1, AKAIN1, MARCKS, TMEM138, USP13, F2RL1, CNN2, SPTBN1, PBX3, MICAL2, FAIM2, GHSR, COL4A1, MINPP1, BCL2, RYR1, ECE2, FEM1B, PDX1, NUP54, IRAK3, MGST1, SEC61A1, TPPP, ARHGAP10, DNAH5, NR1I2, RNF139, HSFX1, PRPSAP1, ANAPC1, RAB8A, SLC25A11, C8G, SKI, COX7B, WWTR1, NDC1, RAPGEF1, OR6C6, PRKCE, FABP9, GLRA1, ZAP70, TAS2R43, E4F1, BBS1, CCT6B, SLC16A3, PROP1, SLC24A3, TP63, DHFR, P2RY4, KAT2B, ATP6V1G1, APOC2, PPT1, ALG13, UQCRC1, CDK5R1, ATG16L2, DMRTC2, SPHK1, TNNI1, PPP4R1, SERAC1, SELENOS, DENND2B, CCT6A, CACNA1D, H2AZ1, ZWINT, SMDT1, MFN2, RIDA, SLC39A5, RPS6KA3, DST, H3C10, RET, TNFRSF18, MRC1, EPHB2, ARHGDIB, CYB5R3, ADAM8, MAGI3, ASCL1, GABARAPL2, P2RX2, LIG4, NDUFS4, NPC2, SRPX2, OR2M2, LRP5, DTNBP1, TOMM20L, TRIM38, GFRAL, CPSF6, MAVS, SELENOK, OR6Y1, CHRM4, VPS4A, FCER1G, APP, TLR8, PRELP, TNFRSF10A, PHF19, TAF10, NPR2, PTPRJ, PRKRIP1, ATP1A1, VIP, NR4A3, SCNN1B, SLC6A1, SOHLH1, BID, SLC25A5, SCGN, CYP11B2, SUDS3, LATS1, RTF1, CLIC4, MYLK3, DRC1, VPS4B, CTSV, PTPRR, L3MBTL3, FUCA1, COL4A2, RHBDF1, MCM6, AIM2, LCE6A, TRPV3, RECQL, RXFP2, KCNK1, TUBGCP4, PROK1, PDGFRB, ENDOV, FGF20
Column: pone.0200003.s006.txt--Unnamed_479

Genes (331): PLXNA3, TGFBR1, DRGX, ICAM1, NCOA6, ELOVL5, IDUA, SLC4A11, GRM7, UTRN, TBCE, SSTR3, PIAS4, PRM3, IKBKG, HACD1, DDRGK1, CUL5, ANXA4, MAP4K2, SHC1, RXRA, PSMF1, NKX6-2, PIAS1, CAMK2A, DHPS, BCOR, CTTNBP2, CRYAB, ARHGEF15, DCX, MRPS6, TSEN2, SNCB, KCNJ14, RBM15B, DCLK2, CHRM5, MAZ, PSMD9, GCKR, PARP1, SNX9, IFNA21, GPR65, HECW1, DNAH5, TARBP2, SLC9A2, SLC12A7, FZD2, CDC16, GCC2, AGTRAP, ATG2A, FOXC1, PDE7A, ZNF12, CNOT2, CENPP, REP15, HLA-DRA, CCL3, SNAI1, H3C11, PSMD7, SLC25A3, NEDD8, GRIK3, FN1, HAUS6, NPAS4, SHH, TSG101, IFT56, SPTLC2, ASIC3, B4GALT4, ACVR1B, CCDC38, DMRT3, EOMES, SLC4A2, STIM2, HSPA1A, DLL4, ANAPC4, TRIM59, TMEM168, USP17L2, MVB12B, LCE2B, CSF3, OSM, MAGI2, DUSP9, HOXA2, AOC3, GDF2, DGKI, SLC22A4, SLC35D2, TRERF1, CYTL1, DRD5, KCNAB1, WFDC12, PDE11A, CHD4, HPX, TP73, OGN, OR6K3, TNIP3, ARX, SDC1, EMX1, WAC, IL2RB, HASPIN, APP, CHD9, CCL3L1, KIF24, RAB4A, TOB1, RAP1GAP2, CKB, KIF1B, ZW10, GRM5, CSTF2T, KIF27, SH3RF1, PKD2L1, RAPGEF4, CX3CL1, SIRT1, CPNE3, FOS, BTC, NFKB1, CNOT11, PCDHB4, AXL, H3-3B, DAPK2, RDX, SACK1D, NBPF3, OR4S1, KCNE2, DNAAF6, HLA-DPA1, HARS1, MED21, AKR1C1, SKP1, IDI1, PROP1, BIRC2, CYP1A1, MSH2, RUVBL2, TIMELESS, EP300, EPHA2, ARL6IP5, PTK2B, SHANK3, WNT3A, NRL, LAMTOR5, PSMA3, DBT, ZC3H14, ACAD9, DEFB104A, LGR5, IRF2, WIPF3, THOC2, CLN8, CD300A, PRKCG, ALOX15B, PARPBP, FOSB, DSCC1, SELL, DCLK1, TAF7L, PRTG, HSP90B1, PPY, HNRNPA1L2, ADH6, CENPU, TPR, SPATA7, CEBPE, LIPF, KCNK17, POSTN, SPTBN1, PLA2G2A, RNF175, B3GALT6, PTPN22, UBE2G2, RRN3, GSTK1, S100A14, PRICKLE1, CTPS1, SMURF2, RNF6, PPM1B, CSPG4, BMPER, DDIT3, CAPN10, FBXL5, OR5AN1, MPO, AKAP4, EFNB3, MIOX, SYCP1, S100A7, SS18L1, NPPB, FYN, PCDHA1, NEK10, UBL4B, AK9, TLR10, RAB1A, PLVAP, APOD, COPS8, CAMKK1, GJD3, PCDH8, PRLR, MIGA2, GLI2, KIF14, PDIA3, REEP2, OR4D1, BABAM2, TGFB1I1, DMBX1, BRK1, ACTR2, PLPP5, ERLIN2, ELMO2, CDKN1A, GJC1, VASP, CYP11B2, ST8SIA5, B2M, HLA-B, MRPL12, PAQR7, EARS2, ASB2, OGDHL, ITGB1, TRAF6, RING1, LAP3, SLC2A3, SPNS2, FKBP15, TFRC, TLL2, UBTFL1, EEF2K, NHERF1, GLYR1, HAND2, PDHA1, PGAP2, BMF, LAMB2, EPHA7, RAB33A, PLA2G3, TNFRSF10A, CD24, FOLR1, BBS7, MBD5, TSPAN17, PLA2G4C, MYH10, MRPL44, DR1, GALR2, GOT1, KCNK1, CCL4, FARP1, TAP1, SNAP47, LLPH, KMT5A, S1PR1, ACO1, BCL2A1, DKKL1, CD55, GM2A, GNG10, SIK1, RNF168, MYOF, IRS1, PTPRF, MMP1, PTEN, NUCLEOLIN, C2CD3, SPATA19, KIF20B
Column: pone.0200003.s006.txt--Unnamed_480

Genes (332): AP1S2, SYT13, B4GALT3, ATG4D, TM6SF1, SF3A1, CDK7, LCP1, CYP46A1, NDEL1, FXYD1, INTU, PAH, CHRNA1, CLN8, SLC25A4, VAX1, FZR1, RAB21, ATP6V1G2, EGFR, MRRF, GABRA3, MRPL11, CD93, PIAS1, BCOR, PRKAR2A, IL12RB2, PEA15, SYP, GOLGA1, TXNDC9, MVB12A, FBXO32, ATXN2, DGUOK, VSIG4, DIAPH2, RC3H1, C2CD4A, TLR3, EGR1, CBX3, SULF1, FGF13, EPHA4, ABRAXAS1, TFCP2L1, CARMIL1, POLR3D, PTPRZ1, SYN1, GMIP, CSF3R, SLC25A12, NRG1, NPB, SH2D4A, MAP10, LRFN4, DERL1, DDX41, BAD, SIRT6, MYH1, LRRTM2, PSMD7, CETP, ARHGAP40, SNX9, ACOX2, CERS6, GPR20, ZMYM6, NUFIP1, RAG1, EZH1, HLA-DRB3, CDC6, GNPTAB, DRC1, MYLK, SLC38A2, MAOB, TCF7L2, PTPRE, CDC14C, SNX6, GBP1, IFNAR1, CACNA1S, DGKA, CAMK2G, COL5A1, CHID1, KCNQ3, FGA, CD24, RPL36AL, KCNJ10, NTSR1, NRXN1, EPO, CTCF, ACTN1, FCER1A, RPS27A, PSMC5, IFT43, APOBEC1, NRG3, TPP1, LRRK2, ALCAM, CBX6, DNM2, BLOC1S5, CCL2, COBL, MTA1, PFKFB1, ABL1, WNT3, SUOX, CABP1, WNT11, INO80C, PPIL2, BCL3, LPIN1, KLF4, HIF1A, CITED2, SSTR1, CIRBP, AHI1, ABCC8, TARDBP, ZC3H8, SLC4A9, GEMIN4, HYAL2, PON1, GLRB, ADA, CHMP2A, H4C9, MGST2, MAP2K5, RFFL, PSMB7, LOX, CPT1B, ELP4, PDCD10, RSAD2, BBS4, LY9, SDC4, GDF10, DDR2, BARD1, HAS1, ACRBP, OR56B1, TBC1D32, SRMS, FES, DAXX, PSMD5, GNG3, SIGMAR1, SOX15, PMP22, SERTAD2, BRI3, UBE2Q1, RETN, SLC1A3, ACLY, THOP1, MED20, JAK2, DCAF13, ZMYM4, MFAP2, ZNF335, ALOX5, CRYBB1, DKC1, EFNB2, NEDD1, WNT7A, FFAR1, CYP4A11, FGFR1, DERA, AMBRA1, CHRD, NDUFC1, FABP4, DCAF4, CHTOP, ANXA8, LIF, SYT5, STK39, PLXNA4, CASR, LPGAT1, TTC5, DDHD1, PACSIN1, ABCA8, OR10C1, PCDH12, SMG1, SERTAD1, ATRX, CSF2, CCN2, ADRB3, FIG4, MUL1, CLEC18C, MRPL51, HDAC3, RNF2, KIF2C, BCLAF1, CCND3, FMOD, NF1, ADAM20, LTK, PABPC1, CPS1, RPL9, NSF, SLC11A1, PAX5, MAPK6, PLXNA2, CELF3, CHEK2, CNGB1, HK1, NFIA, TOMM20L, HEG1, POLR2H, DACT1, KCNH2, FGF17, PODXL2, FCN2, PSMD4, POPDC1, SYNPO, ACTA1, STOM, NTS, MRPS9, TAF5L, ROR2, OR7C1, SYK, PCDHB3, SLC22A4, ABL2, CXADR, IL23A, HOPX, PPARG, TENT4A, SPAG17, MKKS, TRAF2, IFNA17, CD1A, UNC119, MMP3, DEFB110, GBA1, JUN, COX6B2, RAB3A, OR2L8, TNFRSF11B, ENO4, DGKI, DVL1, DPH3, APLN, OR4D9, CDK5R1, SP100, TRIM25, KRTAP16-1, NFIL3, UBE2V2, PDPK1, FDXACB1, NYAP2, RPL35A, ATP5F1B, ODAD1, PGAM2, RAN, USP28, VDAC1, RASSF10, OST4, MCHR1, SLC2A6, RNF31, TRIB3, OLFM1, ATP6AP1, CYBA, TIAM1, SDC2, FAM110B, TXNDC8, SORT1, AXIN1, MAPK8IP1, BLK, CTC1, GNAI3, KISS1R
Column: pone.0200003.s006.txt--Unnamed_481

Genes (333): MED17, APOOL, TMEM106B, TACR2, FSCN3, DAG1, EIF5B, MEGF10, SIX2, VAMP8, KDM4D, IL12A, EEF1A1, NHERF1, SOCS7, TG, OTUD7A, CREB3, IL18, ERAP1, RAPGEF2, SYTL4, PARP10, LUM, ROBO1, SMYD3, MKKS, FBXO6, RRP1, SYNJ1, NUP88, GPAT4, FAN1, FOXK1, AKTIP, RNF2, ITGB3, CCL2, KDM1A, NGFR, PPARD, FRG1, RANBP6, FZD6, PLN, PLXNA4, F2R, HEY2, PSME3, TP53, CRY2, HSD17B14, ORC1, MOGAT1, HSP90AA1, NR1I3, LILRB1, MTPN, CCL8, AMELX, RSRC1, HPN, TAS1R1, SPINT1, SLC2A4, SMAD2, SLC9A1, ARK2N, KRT16, MPP7, PDPK1, STK36, RAB11FIP1, ZHX2, LDB2, THOC7, HBS1L, RGS19, RAB11A, SLC10A5, EVI5L, SLC30A1, RANBP2, PSG4, PGM1, ATP2B3, FKBP8, ADIPOQ, PIK3R3, PF4, HDAC2, IFT172, BRD2, CLTA, UNC119, ATG2B, RCOR3, ZWILCH, GRIK3, ADAMTS1, CORIN, PARD6A, SLC41A1, CTC1, KCNC4, SACK1H, PRLR, UBE3B, TINF2, SLC25A11, DACT1, GDF7, EGFL7, BARHL2, NEK8, B2M, CTNNB1, DHRS3, PDHX, CPE, CHD2, ELAPOR1, HDC, FBLN5, HTR1D, HSPH1, ZNF365, CHLSN, SCG2, CPB2, TRIM28, SMARCC1, ACTL7B, WWP1, DNAJA1, LEPR, SPIDR, FGF1, APP, TRIM27, EXOSC8, YWHAE, ANP32E, SERINC5, C5, GGTLC2, MUC1, GLIS3, ATP7B, SETDB1, NIPAL2, HEPACAM, KDM5A, GBF1, ABCA2, OMG, OR10V1, PF4V1, JPH3, PIGA, SOCS5, JAK2, ITGA5, RAB25, SYCE3, ATOX1, THEM4, VAMP7, CCR5, LRP6, CIRBP, ARPC2, RPS19, MYO9A, GHRH, CRX, ADGRG1, MRPL41, TLR4, NPEPPS, CITED1, HLA-DRB5, ALCAM, CLN3, EGFR, RAD50, MECR, PLXNA2, TCF3, GDF11, FANCA, PDK4, GNPDA1, OR2J2, RPL41, RILPL2, N4BP2L2, TIMP2, ZMYND11, CALM2, ARF4, POMT1, OR8J2, TBC1D32, HESX1, HMGCR, NUB1, TUBB4A, NFAM1, IRAK2, SYT8, SCAMP5, JSRP1, VWC2, NDST4, RPS15, ADGRL1, ZNRF1, FZD3, ACVRL1, LRRC46, ATG5, USP36, RGCC, EPHA8, SLC35B2, PKD1, AGER, MRPL4, RAPGEF6, PPP3CA, BACE1, PMEPA1, CDC27, MPC1, NEK2, C2CD4C, B4GALT2, LAMTOR1, NAP1L2, GRB2, FLT3, ADRB2, SETD1B, VPS4A, MMP7, MRPL2, SLC39A12, PSEN1, CEP72, SERPINB3, KIF3B, RCC2, BICD2, RET, MMP13, SLC18A3, ARHGEF10, RFLNB, MACF1, NEURL1, MTF2, NDUFA8, OTULIN, CUL3, TAF6L, IL6, GRIA2, RCN3, ACVR1, TGFBR3, CALCR, RPS16, PDIA6, PLPP3, GALNT11, MAPK11, S100A12, RAP1A, LIF, UNC5D, DOCK1, TRIM5, ITGB1, SRD5A2, ENPP7, APOBEC1, RORB, SYT3, CCL13, OR2AK2, PTGDR2, SHC3, ELL3, RALB, SNAP25, AP1M1, BBS2, TRIP4, ZBTB18, CPEB3, EPHA7, CXCL12, PRC1, HIF1A, TRPV2, TNKS, CLEC4A, MFF, THBS1, RNPS1, ZNF276, TTN, TRPC4AP, PI4K2A, HYCC1, SYK, TNFAIP1, RALA, FGF7, CYP11B1, ZFP36L2, GDF5, SNUPN, IL12B, ACP3, STXBP1, SNAI3, DCX, CLIC4, ENTPD2, CD28, GBA1
Column: pone.0200003.s006.txt--Unnamed_482

Paper: PMC6049916 (part 103 of 145)
